Source: Rummagene, which extracts columns of genes from supplementary tables. Genes are given as human symbols even where the study used another organism, and not in the table's order.

Genes (5): CUL2, ELOB, ELOC, RBX1, VHL
Column: DataSheet2.xlsx-Supplementary_Table_7-Supplementary_Table_7_List_of_significant_correlations_between_CRL2pVHL_complex_components_and_downregulated_novel_miRNAs
Caption: Click here for additional data file

Paper: PMC9159809
